Source: Rummagene, which extracts columns of genes from supplementary tables. Genes are given as human symbols even where the study used another organism, and not in the table's order.

Genes (12): PTEN, PIK3CA, PDGFRA, KIT, MET, NF1, MTOR, CDKN2A, FGFR2, KRAS, ERBB2, BRCA2
Column: WJCC-10-4761.nxml--Unnamed_0
Caption: level 1, FDA-approved drugs; level 2, standard care; level 3, clinical evidence; and level **4**  Treatment options based on gene mutations according to the OncokB databaseERBB2NF1PIK3CABRCA2FGFR2PTENMETKRASKITMTORCDKN2APDGFRA

Paper: PMC9198883
